Paper: PMC6805929
Source: Rummagene, which extracts columns of genes from supplementary tables. Genes are given as human symbols even where the study used another organism, and not in the table's order.

Column: 41467_2019_12682_MOESM17_ESM.xlsx-Sheet1-Locus
Caption: 201 genes. Thirteen additional variants associate with one or more QRS parameters (Supplementary Data **13**)  Supplementary Data 13
Genes (17): ALPK2, C10orf71, CCDC141, CTNNA3, FBXO40, FHOD3, GRM1, HCN4, MYBPC3, MYH6, MYH7, NKX2-5, RNF207, SCN5A, SH3BGR, TBX5, TNNT2

Column: 41467_2019_12682_MOESM13_ESM.xlsx-Sheet1-Unnamed_6
Caption: The 1**9**  Supplementary Data 9
Genes (120): ADAMTS6, ADAMTS7, ADPRHL1, ALDH1A2, ALPK3, ANGPT1, ANKRD1, AP3M1, BAG3, BLK, C17orf58, CAMK2D, CAND2, CASP7, CASQ2, CAV1, CCDC141, CDH13, CDKN1A, CDKN2C, CEP85L, CLCN6, CLCNKA, CRIM1, CTAGE1, CTNNA3, CWC27, DEFB136, DERL3, DMRTA2, DSP, EDNRA, FBXO32, FHOD3, FLNC, GOSR2, HAND1, HDGFL1, HLF, HSPA4, KBTBD11, KCND3, KLF12, KLHL30, LAMA3, LIMCH1, LITAF, LMF1, LRCH1, LRIG1, LSM3, MAP2K4, MAPRE2, MAPT, MEF2D, MICU2, MITF, MRPS28, MYBPC3, MYH6, MYH7, MYH7B, MYO18B, NACA, NAV2, NEDD4L, NFIA, NKX2-5, NRP1, PALMD, PDZRN3, PLCE1, PLEC, PLEKHA6, PLPP3, PLPP7, PPP1R3B, PPP2R2A, PRDM16, PRDM6, PRKCA, PRRX1, PTK2, PTPRJ, PXN, RBM20, RIOK1, RNF207, RYR2, SCN10A, SCN5A, SELENOM, SENP2, SETBP1, SIPA1L1, SLC16A12, SLC8A1, SPEG, SPTBN1, STAB1, STN1, STRN, SVIL, SYNPO2L, TBX20, TBX3, TBX5, TCF7L2, TESK2, TKT, TRIM63, TTN, VGLL2, VTI1A, WIPF1, XYLT1, ZNF358, ZNF436, ZNF572, ZNF592

Column: 41467_2019_12682_MOESM16_ESM.xlsx-Sheet1-Ensembl_gene_ID
Caption: based on functional similarity to genes within other associated loci (5% FDR, Supplementary Data **12**)  Supplementary Data 12
Genes (109): ABRA, ADAMTS7, ADPRHL1, AGO2, ALDH1A2, ALPK3, ANGPT1, ANKRD1, ATP5F1B, BAG3, BAZ2A, BMP2, BPTF, CAMK2D, CAND2, CASQ2, CAV1, CCDC141, CDH13, CDKN1A, CEP85L, CHCHD10, CILP, CNKSR1, CRIM1, CTNNA3, DLC1, DMRTA2, DSP, EDNRA, ESPNL, FAM110D, FBXO32, FHL2, FHOD3, FKBP7, GATA6, HAND1, HAND2, HERPUD2, HSPB7, INPP5A, INPP5J, LAMA3, LARP1, LIMCH1, LRIG1, MEF2D, MICU2, MITF, MMP11, MTMR3, MYBPC3, MYH7B, MYO18B, MYOZ1, NAV2, NEDD4L, NFIA, NKX2-5, NRAP, NRP1, PALMD, PDZRN3, PI16, PLCE1, PLEKHA6, PLN, PLPP3, PLPP7, PPP1R3B, PRDM16, PRDM6, PROCR, PRRX1, PTK2, PXN, RBM20, RBMS2, RNF207, RYR2, SCN5A, SETBP1, SFRP1, SH3PXD2A, SLC8A1, SMTN, SPEG, SPEN, SPTBN1, STON1, STRN, SVIL, SYNPO2L, TBX20, TBX3, TBX5, TCEA3, TCF7L2, TRIM63, TTN, VCL, VGLL2, XYLT1, ZNF358, ZNF436, ZNF592, ZSCAN2, ZSWIM8

Column: 41467_2019_12682_MOESM16_ESM.xlsx-Sheet1-Gene_symbol
Caption: based on functional similarity to genes within other associated loci (5% FDR, Supplementary Data **12**)  Supplementary Data 12
Genes (110): ABRA, ADAMTS7, ADPRHL1, AGO2, ALDH1A2, ALPK3, ANGPT1, ANKRD1, ATP5F1B, BAG3, BAZ2A, BMP2, BPTF, CAMK2D, CAND2, CASQ2, CAV1, CCDC141, CDH13, CDKN1A, CEP85L, CHCHD10, CILP, CNKSR1, CRIM1, CTNNA3, DCP1A, DLC1, DMRTA2, DSP, EDNRA, ESPNL, FAM110D, FBXO32, FHL2, FHOD3, FKBP7, GATA6, HAND1, HAND2, HERPUD2, HSPB7, INPP5A, INPP5J, LAMA3, LARP1, LIMCH1, LRIG1, MEF2D, MICU2, MITF, MMP11, MTMR3, MYBPC3, MYH7B, MYO18B, MYOZ1, NAV2, NEDD4L, NFIA, NKX2-5, NRAP, NRP1, PALMD, PDZRN3, PI16, PLCE1, PLEKHA6, PLN, PLPP3, PLPP7, PPP1R3B, PRDM16, PRDM6, PROCR, PRRX1, PTK2, PXN, RBM20, RBMS2, RNF207, RYR2, SCN5A, SETBP1, SFRP1, SH3PXD2A, SLC8A1, SMTN, SPEG, SPEN, SPTBN1, STON1, STRN, SVIL, SYNPO2L, TBX20, TBX3, TBX5, TCEA3, TCF7L2, TRIM63, TTN, VCL, VGLL2, XYLT1, ZNF358, ZNF436, ZNF592, ZSCAN2, ZSWIM8

Column: 41467_2019_12682_MOESM9_ESM.xlsx-Sheet1-Locus
Caption: genetic correlation (Methods) between mean QRS duration and mean PR interval duration is 0.14 (9**5**)  Supplementary Data 5
Genes (135): ADAMTS6, ADAMTS7, ADPRHL1, ALDH1A2, ALPK3, ANGPT1, ANKRD1, AP3M1, BAG3, BLK, C17orf58, CAMK2D, CAND2, CASP7, CASQ2, CAV1, CCDC141, CDH13, CDKN1A, CDKN2C, CEP85L, CFAP46, CILP, CLCN6, CLCNKA, CRIM1, CTAGE1, CTNNA3, CWC27, DEFB136, DERL3, DGKB, DLC1, DMRTA2, DSP, EDNRA, ELMO1, ERC2, FBXO32, FHL2, FHOD3, FLNC, GOSR2, HAND1, HDGFL1, HLF, HMCN2, HSPA4, IGFBP3, KBTBD11, KCND3, KLF12, KLHL30, KLHL38, LAMA3, LARP7, LIMCH1, LITAF, LMF1, LRCH1, LRIG1, LSM3, MAP2K4, MAPRE2, MAPT, MEF2D, MICU2, MITF, MRPS28, MYBPC3, MYH6, MYH7, MYH7B, MYO18B, NACA, NAV2, NEDD4L, NFIA, NKX2-5, NRP1, PALMD, PDZRN3, PLCE1, PLEC, PLEKHA6, PLPP3, PLPP7, PPP1R3B, PPP2R2A, PRDM16, PRDM6, PRKCA, PRRX1, PTK2, PTPRJ, PXN, RBM20, RIOK1, RNF207, RYR2, SCN10A, SCN5A, SCRG1, SELENOM, SENP2, SETBP1, SFRP1, SH3BGR, SIPA1L1, SLC16A12, SLC8A1, SPEG, SPTBN1, STAB1, STN1, STRN, SVIL, SYNPO2L, TBX20, TBX3, TBX5, TCF7L2, TESK2, TKT, TLE4, TRIM63, TTN, VGLL2, VTI1A, WIPF1, XYLT1, ZNF358, ZNF436, ZNF572, ZNF592

Column: 41467_2019_12682_MOESM10_ESM.xlsx-Sheet1-Unnamed_6
Caption: and all replicated (P < 0.05 and the same direction of effects, Supplementary Data **6**)  Supplementary Data 6
Genes (5): CAND2, HLF, LITAF, SELENOM, TLE4

Column: 41467_2019_12682_MOESM11_ESM.xlsx-Sheet1-Unnamed_8
Caption: and 11 replicated (P < 0.05 and the same direction of effects, Supplementary Data **7**)  Supplementary Data 7
Genes (10): ADAMTS7, BAG3, CAMK2D, CFAP46, DERL3, DSP, FLNC, HMCN2, MYO18B, VGLL2

Column: 41467_2019_12682_MOESM5_ESM.xlsx-Sheet1-Locus
Caption: We performed a GWAS on 8**1**  Supplementary Data 1
Genes (118): ADAMTS7, ADPRHL1, ALDH1A2, ANGPT1, ANKRD1, AP3M1, BAG3, BLK, C17orf58, CAMK2D, CAND2, CASP7, CASQ2, CAV1, CCDC141, CDH13, CDKN1A, CDKN2C, CEP85L, CFAP46, CILP, CLCN6, CLCNKA, CRIM1, CTAGE1, CTNNA3, CWC27, DERL3, DGKB, DLC1, DSP, EDNRA, ELMO1, ERC2, FHL2, FHOD3, FLNC, GOSR2, HAND1, HDGFL1, HLF, HMCN2, HSPA4, IGFBP3, KBTBD11, KCND3, KLF12, KLHL30, KLHL38, LAMA3, LIMCH1, LITAF, LMF1, LRCH1, LRIG1, LSM3, MAP2K4, MAPRE2, MAPT, MEF2D, MICU2, MITF, MRPS28, MYBPC3, MYH7, MYH7B, MYO18B, NACA, NAV2, NEDD4L, NFIA, NKX2-5, NRP1, PALMD, PDZRN3, PLCE1, PLEC, PLEKHA6, PLPP3, PLPP7, PPP1R3B, PPP2R2A, PRDM16, PRDM6, PRKCA, PRRX1, PTK2, PXN, RBM20, RNF207, RYR2, SCN5A, SCRG1, SETBP1, SFRP1, SH3BGR, SIPA1L1, SLC16A12, SLC8A1, SMTN, SPEG, SPTBN1, STN1, STON1-GTF2A1L, SVIL, TBX3, TESK2, TKT, TLE4, TRIM63, VGLL2, VTI1A, WIPF1, XYLT1, ZNF358, ZNF436, ZNF572, ZNF592

Column: 41467_2019_12682_MOESM8_ESM.xlsx-Sheet1-Locus
Caption: block (LBBB/RBBB). Using a 5% false discovery rate (FDR, P ≤ 0.003), we observed **4**  Supplementary Data 4
Genes (28): ADPRHL1, ANGPT1, BAG3, CAMK2D, CCDC141, CDKN1A, CWC27, DLC1, HLF, HMCN2, MAPRE2, MYBPC3, MYH6, MYH7, NFIA, NRP1, PRDM6, PRRX1, PTPRJ, RBM20, RYR2, SCN5A, SETBP1, STRN, TBX3, TBX5, VGLL2, ZNF572

Column: 41467_2019_12682_MOESM6_ESM.xlsx-Sheet1-Locus
Caption: We performed a GWAS on 81,19**2**  Supplementary Data 2
Genes (36): ADAMTS6, ALPK3, ANGPT1, ANKRD1, CCDC141, CEP85L, CRIM1, CTNNA3, DEFB136, DMRTA2, FBXO32, FLNC, HMCN2, KCND3, LARP7, LRCH1, MAPT, MYH6, NR1H3, NRP1, PTPRJ, RBM20, RIOK1, SCN10A, SCN5A, SENP2, SPTBN1, STAB1, STRN, SYNPO2L, TBX20, TBX3, TBX5, TCF7L2, TTN, VTI1A

Column: 41467_2019_12682_MOESM12_ESM.xlsx-Sheet1-Locus
Caption: variants for association with 7 echocardiographic left ventricular measurements (Supplementary Table 5, Supplementary Data **8**)  Supplementary Data 8
Genes (77): ADPRHL1, ALPK3, ANGPT1, ANKRD1, AP3M1, BAG3, CAND2, CASQ2, CCDC141, CDKN1A, CDKN2C, CEP85L, CFAP46, CLCNKA, CRIM1, CTNNA3, DEFB136, DERL3, DLC1, DSP, EDNRA, ERC2, FBXO32, FHOD3, FLNC, GOSR2, HDGFL1, HLF, IGFBP3, KCND3, KLHL30, KLHL38, LMF1, LSM3, MITF, MYBPC3, MYH6, MYH7, MYH7B, MYO18B, NAV2, NFIA, NKX2-5, NRP1, PALMD, PDZRN3, PLCE1, PPP1R3B, PRDM16, PRDM6, PRKCA, PRRX1, PTK2, PTPRJ, PXN, RNF207, SCN5A, SELENOM, SENP2, SH3BGR, SIPA1L1, SLC16A12, SLC8A1, SPTBN1, STAB1, STRN, SYNPO2L, TBX3, TBX5, TCF7L2, TLE4, TTN, VTI1A, XYLT1, ZNF358, ZNF572, ZNF592
